Gene lists read by software from the paper's tables and supplementary files (Rummagene). Names were converted to human gene symbols, whatever the organism studied; row order is not kept.

Genes (35): AR, BCORL1, BRD4, CDC73, CDKN2A, EP300, FAT1, FGFR4, GRIN2A, INPP4A, MAP3K1, MDC1, MGA, MSH3, MYC, NAB2, NOTCH1, NOTCH3, PIK3C2G, PLK2, PPM1D, PREX2, PTEN, PTPRT, RAC1, RAD51B, RBM10, RET, SETD2, SMAD2, SMARCB1, SOCS1, TGFBR2, YAP1, ZFHX3
Column: 41467_2022_34899_MOESM9_ESM.xlsx-Identif_Mutations-Unnamed_0
Caption: tumors and tumor-derived BMCs of Pt.35 and 27 for investigation of hotspot regions of 5**6**  Supplementary Data 6

Genes (951): ABCB5, ABCC1, ABCC9, ABLIM3, ACAN, ACCSL, ACE, ACP5, ACP7, ACSL6, ACTA1, ADAM19, ADAMTS12, ADAMTS4, ADAMTS7, ADAMTS9, ADCY2, ADD2, ADGRB1, ADGRE3, ADGRG3, ADGRV1, ADM2, ADRA2C, ADRB1, AHDC1, AHNAK, AHNAK2, AK4, AKAP6, AKR7A3, ALAS2, ALDH1A1, ALDH2, ALPK3, AMH, ANGPTL4, ANKRD20A1, ANKRD30B, ANKRD36B, ANO1, ANP32B, ANPEP, AP1AR, AP1S2, APCDD1, APLN, APOBR, AQP9, ARAF, ARHGAP23, ARHGAP28, ARHGAP29, ARHGDIA, ARHGEF35, ARHGEF5, ARID3B, ARL17A, ARL17B, ARL5B, ARSD, ASB11, ASB4, ASPNAT, ASS1, ATAD3A, ATAD3B, ATAD3C, ATM, ATN1, ATOH8, ATP10A, ATP1A3, ATP8A1, AZGP1, B4GALNT4, BAALC, BAAT, BAIAP2L1, BBS12, BCHE, BCL11A, BCL3, BCL9L, BEND7, BEST1, BEX4, BFSP1, BFSP2, BGN, BICRA, BMAL2, BMI1, BMP7, BMP8A, BMPR1B, BMX, BOLA2, BOLA2B, BRD4, BRSK1, BST2, BTC, C11orf71, C13orf46, C16orf54, C1QTNF3, C3orf52, C4B, C5AR1, C8orf48, CA1, CA14, CA9, CABCOCO1, CACNA1H, CADM1, CAMK2N1, CAMTA2, CASP4, CAVIN1, CBS, CBX2, CCDC169-SOHLH2, CCDC33, CCDC8, CCL13, CCL2, CCN1, CCN2, CCZ1B, CD109, CD177, CD200, CD209, CD248, CD300E, CD36, CD96, CDA, CDC42BPG, CDH1, CDK11A, CDK11B, CDK5R2, CDR2L, CEACAM3, CEACAM8, CEP131, CFAP100, CFI, CGN, CH25H, CHERP, CHGB, CHM, CHRFAM7A, CHRM1, CHRNA7, CHST1, CHST7, CIMIP2C, CITED1, CKB, CKMT1A, CKMT1B, CLCN5, CLEC18C, CLEC20A, CLIP2, CLIP3, CLVS1, CNN2, CNOT3, CNTNAP3C, COL11A1, COL12A1, COL1A1, COL1A2, COL27A1, COL3A1, COL4A1, COL4A2, COL5A1, COL5A2, COL5A3, COL6A1, COL6A2, COL6A3, COL7A1, COL9A3, COMMD1, COMMD3, COMMD3-BMI1, COXFA4L2, COXFA4L3, CPN1, CPS1, CR1, CR1L, CRABP2, CRIM1, CRISPLD1, CRLF1, CRTAC1, CRYL1, CSAG2, CSAG3, CSF3R, CSMD1, CSMD3, CST1, CST2, CT45A1, CT55, CTAGE15, CTCFL, CTNNAL1, CTSF, CTSK, CTSO, CXCL1, CXCL10, CXCL2, CXCL3, CXCL5, CXCL8, CXCR1, CXCR2, CXCR5, CYB5R2, CYGB, CYP26B1, CYTL1, DACT2, DACT3, DCLK1, DCT, DDAH1, DDX43, DEFA3, DGCR6, DGKI, DIO2, DLGAP4, DLL3, DLX2, DMBT1, DNAJC1, DNAJC6, DOCK6, DPF1, DPP10, DSC2, DSP, DUOX2, DYNC1I1, ECE1, EDNRB, EEF1A1, EEF1A2, EGFLAM, EGR1, EGR3, EHD2, EHD3, EIF3C, EIF3CL, ELAPOR2, ELF4, ELFN2, ELK1, EMCN, ENO2, ENO3, ENTHD1, EPHA1, EPHA4, EPPK1, ERFL, ERP27, ESPN, ESRP1, EVC2, F13A1, F7, F8A3, FAM149A, FAM156A, FAM156B, FAM174B, FBXL7, FCAR, FCGR3B, FCN1, FGF13, FGF2, FGF23, FGFR4, FHIP1A, FMNL1, FN1, FN3K, FOSL1, FOSL2, FOXF2, FPR1, FPR2, FSTL5, FTH1, FZD6, G0S2, GABRA2, GABRA5, GABRP, GADD45B, GADL1, GALNT14, GALNTL6, GASK1B, GATAD2B, GATD3, GATM, GDNF, GEM, GFRA3, GJB2, GJB6, GLT1D1, GNAO1, GNAT1, GNB5, GNG11, GOLGA6L10, GOLGA6L4, GOLGA8J, GOLGA8O, GOLGA8Q, GOLGA8T, GP1BA, GPAT3, GPC3, GPR85, GPRC5A, GPX7, GRIN2C, GRIN2D, GSTA1, GSTA4, GSTM5, GTF2A1L, GTF2H2, GTF2H2C, GTF2IRD2B, GTSF1, H1-5, H2AC8, H2BC14, H2BC3, H2BC8, H2BC9, H3-3A, H3C1, H3C14, H3C15, H3C7, H4C11, H4C12, H4C14, H4C15, HACD1, HAS2, HBA1, HBA2, HBB, HBD, HBE1, HBG2, HBM, HBQ1, HBZ, HCAR2, HCAR3, HECTD2, HEMGN, HES2, HEY2, HIBADH, HLA-DRB5, HLA-G, HNRNPA1L2, HNRNPA1L3, HOXB5, HPGD, HS6ST1, HSFX3, HSPA1A, HSPB7, HSPB8, HYAL1, IBSP, ICOSLG, IDI1, IGF2BP1, IGFBP4, IGFBP5, IGFN1, IGLL5, IHO1, IKBKG, IKZF4, IL11, IL1B, IL2RB, IL32, IL33, IL6, INSL6, INSYN1, IQGAP2, IRX6, ITGA2B, ITGA3, ITGA5, JAG1, JUNB, KBTBD11, KCNC2, KCNC3, KCNJ13, KCNJ14, KCNJ15, KCNJ8, KCNK2, KCNN1, KDM6B, KIAA0040, KIAA1217, KIF17, KIF21B, KIF26B, KIN, KLF1, KLF5, KLF7, KLHL14, KMO, KRABD4, KRT19, KYNU, L1CAM, LAMB3, LAMB4, LAT, LCN2, LCP2, LEMD1, LGI3, LGI4, LHCGR, LHFPL1, LIF, LILRA6, LILRB3, LIMS2, LIMS4, LOC102724159, LOC102724200, LOC102724428, LOC102724560, LOC102724594, LOX, LOXL2, LPAR6, LRP3, LRRC37A, LRRC37A2, LRRC37A3, LRRN4CL, LSM12, LTF, LYPD3, LYPD8, MAEL, MAGEA1, MAGEA10, MAGEA2, MAGEA2B, MAGEA4, MAGEB2, MAGEC1, MAGEC2, MAGED4, MAGED4B, MAGEH1, MAGI1, MALL, MAMDC2, MAP3K21, MAP7, MAP7D2, MAPK4, MAPK8IP2, MAST1, MAST3, MCF2L, MCHR1, MCTP2, MDFI, MEF2D, MEFV, MEIS2, MELTF, MGAM, MGAM2, MGP, MICAL2, MIDN, MINK1, MLANA, MME, MMP1, MMP12, MMP17, MMP25, MMP8, MMP9, MOK, MPIG6B, MPST, MST1R, MTUS2, MUC1, MUC7, MXRA5, MYCN, MYH7, MYL9, MYO18B, MYOZ2, MZB1, N4BP2L1, NACAD, NAIP, NAV2, NBPF10, NBPF11, NBPF12, NBPF14, NBPF19, NBPF20, NBPF26, NBPF9, NCF1, NCKAP5, NCOR2, NDRG1, NEFH, NEFL, NEK9, NELL1, NFASC, NFE2, NFIC, NGFR, NIBAN1, NICOL1, NLGN1, NLGN2, NLGN3, NLGN4X, NNMT, NOMO1, NOMO3, NOTCH2NLA, NOTCH3, NOVA2, NPAS2, NPIPA1, NPIPA2, NPIPA3, NPIPA5, NPIPA7, NPIPA8, NPIPA9, NPIPB11, NPIPB12, NPIPB13, NPIPB2, NPIPB4, NPIPB5, NPIPB6, NPIPB7, NPIPB8, NPIPB9, NPTX2, NQO1, NR4A2, NR4A3, NRGN, NRXN2, NRXN3, NSG1, NT5E, NTSR1, NUAK2, NUDT6, NUTM2B, NUTM2D, NUTM2E, NUTM2F, NUTM2G, ODAD3, OGDHL, OLFM1, OLFM4, OLFML2A, OLFML2B, OLIG1, ONECUT1, ONECUT2, OPN3, OPRD1, OR2A1, OR2A42, ORM1, ORM2, OSBPL3, OSM, OXCT1, OXCT2, P3H2, PABPC5, PAEP, PAGE5, PARM1, PARP8, PCDH7, PCNX2, PCSK6, PDE11A, PDE3A, PDE4C, PDE6B, PDGFB, PDGFD, PDGFRB, PDLIM1, PDZK1, PER2, PEX39, PF4, PFKFB4, PGAM4, PGLYRP1, PHETA2, PHOSPHO1, PI15, PIANP, PIK3C2B, PIP5K1B, PIR, PKHD1, PLAAT1, PLAAT5, PLAU, PLAUR, PLBD2, PLCG2, PLEKHF2, PLEKHG1, PLEKHN1, PLS1, PLXNA4, PLXNC1, PMEPA1, PNMA2, PNMA8A, POLR2A, POLR2J, POLR2J2, POM121, POM121C, POSTN, POTEF, POTEI, PPBP, PPIC, PPIP5K1, PPP1R13L, PPP1R3C, PRB1, PRB2, PRKACA, PRKG2, PRKN, PRLR, PROB1, PRR11, PRR12, PRSS16, PRSS33, PRSS50, PRTG, PRUNE2, PTGES, PTGS2, PTHLH, PTK7, PTPRH, PTPRN, PTPRU, PWP2, PWWP3B, PZP, RAB3A, RAB9A, RAC2, RASA4, RASA4B, RCBTB2, RCN3, RGPD1, RGPD2, RGPD3, RGPD4, RGPD5, RGPD6, RGPD8, RGS16, RGS2, RHBDF2, RIMKLA, RIMS4, RIPOR1, RNF144B, RNF175, RNF182, ROBO2, ROBO4, RPL17, RPL18A, RPL21, RPL36A, RPL41, RPL7, RPS2, RPS26, RPS27, RPS6KA2, RPSA, RSPH10B2, RTL8B, RUMY1, RUMY2, RUMY3, RUMY4, RUNX1, RUNX2, S100A12, S100A2, S100A3, S100A4, S100A8, S100A9, S1PR3, SALL1, SALL4, SAMD13, SAP130, SAP25, SDCBP, SELL, SEMA3E, SEMA6B, SERF1A, SERF1B, SERPINA1, SERPINE1, SERPINF1, SETD1B, SETSIP, SEZ6L2, SFRP4, SFTPC, SH2D4A, SH3BGRL, SH3BP5, SH3PXD2B, SHC4, SIGLEC14, SIGLEC5, SIK1, SIRPB1, SKI, SLAMF7, SLC12A8, SLC16A3, SLC16A4, SLC17A9, SLC19A2, SLC2A14, SLC2A3, SLC35F2, SLC38A1, SLC45A3, SLC4A1, SLC4A3, SLC6A6, SLC9A1, SLC9B2, SLIT3, SLX1A, SLX1B, SMN1, SMN2, SNAI1, SOHLH2, SOX9, SP140L, SP2, SPATA31A1, SPATA31A7, SPDYE1, SPDYE16, SPDYE2, SPDYE2B, SPDYE5, SPDYE6, SPHK1, SPINT1, SPRED3, SPRR2D, SRGAP2, SRGAP2B, SRGAP2C, ST6GALNAC3, ST6GALNAC5, STAC, STAM, STC1, STC2, STEAP4, STON1, STON1-GTF2A1L, STRA6, STRC, STXBP6, SULT1A3, SULT1A4, SULT6B1, SUSD2, SUSD5, SV2A, SV2B, SYN1, SYTL5, TACC2, TAFA5, TBC1D3D, TBC1D3E, TBC1D3G, TBC1D3L, TCAF1, TCAF2, TCEAL9, TDRD12, TENT5C, TFCP2L1, TGFA, TGFB1, TGFBR1, THBD, THBS1, THY1, TIAM1, TLE3, TLR6, TMC3, TMEM128, TMEM158, TMEM176B, TMEM191C, TMEM220, TMEM42, TMT1B, TNC, TNFRSF10D, TNFSF14, TNNT1, TNS1, TP53I11, TPTE, TRABD2A, TREM1, TRIM47, TRIM58, TRIM73, TRPM8, TSPAN6, TSPAN7, TST, TSTD1, TTC8, TTYH3, TUBA1C, TUBB1, TUBB2A, TUBB2B, TUBB3, TUBG2, TXLNB, TYR, TYW2, U2AF1, UBD, UBE2L5, UBE2S, UCN2, UGGT1, UGT2B7, UPK3BL1, USP36, VDR, VGF, WASHC1, WDR74, WFDC1, WNT7B, WSCD1, WWC1, XDH, XG, XKR5, ZBTB7A, ZFP92, ZNF214, ZNF300, ZNF385A, ZNF454, ZNF469, ZNF536, ZNF662, ZNF674, ZNF703, ZNF727, ZNF853, ZNG1C, ZNG1E, ZNG1F, ZSWIM9
Column: 41467_2022_34899_MOESM8_ESM.xlsx-M1_vs_BMC1-M1-Unnamed_0
Caption: was accompanied by the loss of environmental cells such as astrocytes and microglia (Fig. **5**)  Supplementary Data 5

Genes (953): ABCB5, ABCC1, ABCC9, ABLIM3, ACAN, ACCSL, ACE, ACP5, ACP7, ACSL6, ACTA1, ADAM19, ADAMTS12, ADAMTS4, ADAMTS7, ADAMTS9, ADCY2, ADD2, ADGRB1, ADGRE3, ADGRG3, ADGRV1, ADM2, ADRA2C, ADRB1, AHDC1, AHNAK, AHNAK2, AK4, AKAP6, AKR7A3, ALAS2, ALDH1A1, ALDH2, ALPK3, AMH, ANGPTL4, ANKRD20A1, ANKRD30B, ANKRD36B, ANO1, ANP32B, ANPEP, AP1AR, AP1S2, APCDD1, APLN, APOBR, AQP9, ARAF, ARHGAP23, ARHGAP28, ARHGAP29, ARHGDIA, ARHGEF35, ARHGEF5, ARID3B, ARL17A, ARL17B, ARL5B, ARSD, ASB11, ASB4, ASPNAT, ASS1, ATAD3A, ATAD3B, ATAD3C, ATM, ATN1, ATOH8, ATP10A, ATP1A3, ATP8A1, AZGP1, B4GALNT4, BAALC, BAAT, BAIAP2L1, BBS12, BCHE, BCL11A, BCL3, BCL9L, BEND7, BEST1, BEX4, BFSP1, BFSP2, BGN, BICRA, BMAL2, BMI1, BMP7, BMP8A, BMPR1B, BMX, BOLA2, BOLA2-SMG1P6, BOLA2B, BRD4, BRSK1, BST2, BTC, C11orf71, C13orf46, C16orf54, C1QTNF3, C3orf52, C4B, C5AR1, C8orf48, CA1, CA14, CA9, CABCOCO1, CACNA1H, CADM1, CAMK2N1, CAMTA2, CASP4, CAVIN1, CBS, CBX2, CCDC169-SOHLH2, CCDC33, CCDC8, CCL13, CCL2, CCN1, CCN2, CCZ1B, CD109, CD177, CD200, CD209, CD248, CD300E, CD36, CD96, CDA, CDC42BPG, CDH1, CDK11A, CDK11B, CDK5R2, CDR2L, CEACAM3, CEACAM8, CEP131, CFAP100, CFI, CGN, CH25H, CHERP, CHGB, CHM, CHRFAM7A, CHRM1, CHRNA7, CHST1, CHST7, CIMIP2C, CITED1, CKB, CKMT1A, CKMT1B, CLCN5, CLEC18C, CLEC20A, CLIP2, CLIP3, CLVS1, CNN2, CNOT3, CNTNAP3C, COL11A1, COL12A1, COL1A1, COL1A2, COL27A1, COL3A1, COL4A1, COL4A2, COL5A1, COL5A2, COL5A3, COL6A1, COL6A2, COL6A3, COL7A1, COL9A3, COMMD1, COMMD3, COMMD3-BMI1, COXFA4L2, COXFA4L3, CPN1, CPS1, CR1, CR1L, CRABP2, CRIM1, CRISPLD1, CRLF1, CRTAC1, CRYL1, CSAG2, CSAG3, CSF3R, CSMD1, CSMD3, CST1, CST2, CT45A1, CT55, CTAGE15, CTAGE4, CTAGE8, CTCFL, CTNNAL1, CTSF, CTSK, CTSO, CXCL1, CXCL10, CXCL2, CXCL3, CXCL5, CXCL8, CXCR1, CXCR2, CXCR5, CYB5R2, CYGB, CYP26B1, CYTL1, DACT2, DACT3, DCLK1, DCT, DDAH1, DDX43, DEFA3, DGCR6, DGKI, DIO2, DLGAP4, DLL3, DLX2, DMBT1, DNAJC1, DNAJC6, DOCK6, DPF1, DPP10, DSC2, DSP, DUOX2, DYNC1I1, ECE1, EDNRB, EEF1A1, EEF1A2, EGFLAM, EGR1, EGR3, EHD2, EHD3, EIF3C, EIF3CL, ELAPOR2, ELF4, ELFN2, ELK1, EMCN, ENO2, ENO3, ENTHD1, EPHA1, EPHA4, EPPK1, ERP27, ESPN, ESRP1, EVC2, F13A1, F7, F8A3, FAM149A, FAM156A, FAM156B, FAM174B, FBXL7, FCAR, FCGR3B, FCN1, FGF13, FGF2, FGF23, FGFR4, FHIP1A, FMNL1, FN1, FN3K, FOSL1, FOSL2, FOXF2, FPR1, FPR2, FSTL5, FTH1, FZD6, G0S2, GABRA2, GABRA5, GABRP, GADD45B, GADL1, GALNT14, GALNTL6, GASK1B, GATAD2B, GATD3, GATM, GDNF, GEM, GFRA3, GJB2, GJB6, GLT1D1, GNAO1, GNAT1, GNB5, GNG11, GOLGA6L10, GOLGA6L4, GOLGA8J, GOLGA8O, GOLGA8Q, GOLGA8T, GP1BA, GPAT3, GPC3, GPR85, GPRC5A, GPX7, GRIN2C, GRIN2D, GSTA1, GSTA4, GSTM5, GTF2A1L, GTF2H2, GTF2H2C, GTF2IRD2B, GTSF1, H1-5, H2AC18, H2AC19, H2AC8, H2BC14, H2BC3, H2BC9, H3-3A, H3C1, H3C14, H3C15, H3C3, H3C7, H4C11, H4C12, H4C14, H4C15, HACD1, HAS2, HBA1, HBA2, HBB, HBD, HBE1, HBG2, HBM, HBQ1, HBZ, HCAR2, HCAR3, HECTD2, HEMGN, HES2, HEY2, HIBADH, HLA-DRB5, HLA-G, HNRNPA1L2, HNRNPA1L3, HOXB5, HPGD, HS6ST1, HSFX3, HSPA1A, HSPB7, HSPB8, HYAL1, IBSP, ICOSLG, IDI1, IGF2BP1, IGFBP4, IGFBP5, IGFN1, IGLL5, IHO1, IKBKG, IKZF4, IL11, IL1B, IL2RB, IL32, IL33, IL6, INSL6, INSYN1, IQGAP2, IRX6, ITGA2B, ITGA3, ITGA5, JAG1, JUNB, KBTBD11, KCNC2, KCNC3, KCNJ13, KCNJ14, KCNJ15, KCNJ8, KCNK2, KCNN1, KDM6B, KIAA0040, KIAA1217, KIF17, KIF21B, KIF26B, KIN, KLF1, KLF5, KLF7, KLHL14, KMO, KRABD4, KRT19, KYNU, L1CAM, LAMB3, LAMB4, LAT, LCN2, LCP2, LEMD1, LGI3, LGI4, LHCGR, LHFPL1, LIF, LILRA6, LILRB3, LIMS2, LIMS4, LOC102724594, LOX, LOXL2, LPAR6, LRP3, LRRC37A, LRRC37A2, LRRC37A3, LRRN4CL, LSM12, LTF, LYPD3, LYPD8, MAEL, MAGEA1, MAGEA10, MAGEA2, MAGEA2B, MAGEA4, MAGEB2, MAGEC1, MAGEC2, MAGED4, MAGED4B, MAGEH1, MAGI1, MALL, MAMDC2, MAP3K21, MAP7, MAP7D2, MAPK4, MAPK8IP2, MAST1, MAST3, MCF2L, MCHR1, MCTP2, MDFI, MEF2D, MEFV, MEIS2, MELTF, MGAM, MGAM2, MGP, MICAL2, MIDN, MINK1, MLANA, MME, MMP1, MMP12, MMP17, MMP25, MMP8, MMP9, MOK, MPIG6B, MPST, MST1R, MTUS2, MUC1, MUC7, MXRA5, MYCN, MYH7, MYL9, MYO18B, MYOZ2, MZB1, N4BP2L1, NACAD, NAIP, NAV2, NBPF10, NBPF11, NBPF12, NBPF14, NBPF19, NBPF20, NBPF26, NBPF9, NCF1, NCKAP5, NCOR2, NDRG1, NEFH, NEFL, NEK9, NELL1, NFASC, NFE2, NFIC, NGFR, NIBAN1, NICOL1, NLGN1, NLGN2, NLGN3, NLGN4X, NNMT, NOMO1, NOMO2, NOMO3, NOTCH2NLA, NOTCH3, NOVA2, NPAS2, NPIPA1, NPIPA2, NPIPA3, NPIPA5, NPIPA7, NPIPA8, NPIPB11, NPIPB12, NPIPB13, NPIPB2, NPIPB3, NPIPB4, NPIPB5, NPIPB6, NPIPB7, NPIPB8, NPIPB9, NPTX2, NQO1, NR4A2, NR4A3, NRGN, NRXN2, NRXN3, NSG1, NT5E, NTSR1, NUAK2, NUDT6, NUTM2B, NUTM2D, NUTM2E, NUTM2F, NUTM2G, ODAD3, OGDHL, OLFM1, OLFM4, OLFML2A, OLFML2B, OLIG1, ONECUT1, ONECUT2, OPN3, OPRD1, OR2A1, OR2A42, ORM1, ORM2, OSBPL3, OSM, OXCT1, OXCT2, P3H2, PABPC5, PAEP, PAGE5, PALM2AKAP2, PARM1, PARP8, PCDH7, PCNX2, PCSK6, PDE11A, PDE3A, PDE4C, PDE6B, PDGFB, PDGFD, PDGFRB, PDLIM1, PDZK1, PER2, PEX39, PF4, PFKFB4, PGAM4, PGLYRP1, PHETA2, PHOSPHO1, PI15, PIANP, PIK3C2B, PIP5K1B, PIR, PKHD1, PLAAT1, PLAAT5, PLAU, PLAUR, PLBD2, PLCG2, PLEKHF2, PLEKHG1, PLEKHN1, PLS1, PLXNA4, PLXNC1, PMEPA1, PNMA2, PNMA8A, POLR2A, POLR2J, POLR2J2, POLR2J3, POM121, POM121C, POSTN, POTEF, POTEI, PPBP, PPIC, PPIP5K1, PPP1R13L, PPP1R3C, PRB1, PRB2, PRKACA, PRKG2, PRKN, PRLR, PROB1, PRR11, PRR12, PRSS16, PRSS33, PRSS50, PRTG, PRUNE2, PTGES, PTGS2, PTHLH, PTK7, PTPRH, PTPRN, PTPRU, PWP2, PWWP3B, PZP, RAB3A, RAB9A, RAC2, RASA4, RASA4B, RCBTB2, RCN3, RGPD1, RGPD2, RGPD3, RGPD4, RGPD5, RGPD6, RGPD8, RGS16, RGS2, RHBDF2, RIMKLA, RIMS4, RIPOR1, RNF144B, RNF175, RNF182, ROBO2, ROBO4, RPL17, RPL18A, RPL21, RPL36A, RPL41, RPL7, RPS2, RPS26, RPS27, RPS6KA2, RPSA, RSPH10B2, RTL8B, RUMY1, RUMY2, RUMY3, RUMY4, RUNX1, RUNX2, S100A12, S100A2, S100A3, S100A4, S100A8, S100A9, S1PR3, SALL1, SALL4, SAMD13, SAP130, SAP25, SDCBP, SELL, SEMA3E, SEMA6B, SERF1A, SERF1B, SERPINA1, SERPINE1, SERPINF1, SETD1B, SETSIP, SEZ6L2, SFRP4, SFTPC, SH2D4A, SH3BGRL, SH3BP5, SH3PXD2B, SHC4, SIGLEC14, SIGLEC5, SIK1, SIRPB1, SKI, SLAMF7, SLC12A8, SLC16A3, SLC16A4, SLC17A9, SLC19A2, SLC2A14, SLC2A3, SLC35F2, SLC38A1, SLC45A3, SLC4A1, SLC4A3, SLC6A6, SLC9A1, SLC9B2, SLIT3, SLX1A, SLX1B, SMN1, SMN2, SNAI1, SOHLH2, SOX9, SP140L, SP2, SPATA31A1, SPATA31A7, SPDYE1, SPDYE16, SPDYE2, SPDYE2B, SPDYE5, SPDYE6, SPHK1, SPINT1, SPRED3, SPRR2D, SRGAP2, SRGAP2B, SRGAP2C, ST6GALNAC3, ST6GALNAC5, STAC, STAM, STC1, STC2, STEAP4, STON1, STON1-GTF2A1L, STRA6, STRC, STXBP6, SULT1A3, SULT1A4, SULT6B1, SUSD2, SUSD5, SV2A, SV2B, SYN1, SYTL5, TACC2, TAFA5, TBC1D3D, TBC1D3E, TBC1D3G, TBC1D3L, TCAF1, TCAF2, TCEAL9, TDRD12, TENT5C, TFCP2L1, TGFA, TGFB1, TGFBR1, THBD, THBS1, THY1, TIAM1, TLE3, TLR6, TMC3, TMEM128, TMEM158, TMEM176B, TMEM191C, TMEM220, TMEM42, TMT1B, TNC, TNFRSF10D, TNFSF14, TNNT1, TNS1, TP53I11, TPTE, TRABD2A, TREM1, TRIM47, TRIM58, TRIM73, TRPM8, TSPAN6, TSPAN7, TST, TSTD1, TTC8, TTYH3, TUBA1C, TUBB1, TUBB2A, TUBB2B, TUBB3, TUBG2, TXLNB, TYR, TYW2, U2AF1, UBD, UBE2L5, UBE2S, UCN2, UGGT1, UGT2B7, UPK3BL1, USP36, VDR, VGF, WASHC1, WDR74, WFDC1, WNT7B, WSCD1, WWC1, XDH, XG, XKR5, ZBTB7A, ZFP92, ZNF214, ZNF300, ZNF385A, ZNF454, ZNF469, ZNF536, ZNF662, ZNF674, ZNF703, ZNF727, ZNF853, ZNG1E, ZNG1F, ZSWIM9
Column: 41467_2022_34899_MOESM8_ESM.xlsx-M1_vs_BMC1-M1-Unnamed_4
Caption: was accompanied by the loss of environmental cells such as astrocytes and microglia (Fig. **5**)  Supplementary Data 5

Genes (10): CCL13, CCL2, CCL5, CDH1, CXCL8, EHD3, FOSL1, LOXL2, MMP9, NGFR
Column: 41467_2022_34899_MOESM8_ESM.xlsx-In_vitro_adaptation-Unnamed_1; 41467_2022_34899_MOESM18_ESM.xlsx-Figure_5b_left-Unnamed_1
Caption: was accompanied by the loss of environmental cells such as astrocytes and microglia (Fig. **5**)  Supplementary Data 5

Genes (26): ADCY4, ALOX12B, C1orf167, CATSPERZ, DLG1, DOC2A, ELFN2, FGF8, GJB2, GPX3, ITGB7, KCNC1, KRT19, LRRN2, MACROD1, MYO15A, NPM2, PAX2, PKP1, PLCD1, PTPRU, RSAD2, SFTA2, SMIM20, SUSD3, ZNF469
Column: 41467_2022_34899_MOESM14_ESM.xlsx-final_table-Unnamed_1
Caption: observed in melanoma cell lines. PRAME was comprehensively expressed in MBM (median: 79.8%, range: **11**)  Supplementary Data 11

Genes (1077): A2ML1, AAR2, ABCF2, ABLIM2, ABRACL, ABTB1, ACAP3, ACBD7, ACHE, ACLY, ACP5, ACSBG2, ACTG1, ACTL6A, ACTN3, ADAM11, ADCY5, ADIPOR1, AEBP1, AGAP1, AGO3, AGPAT2, AGTPBP1, AHCY, AHCYL1, AHI1, AHR, AIFM3, AK9, ALDOB, ALMS1, ALX1, AMZ1, ANK1, ANK3, ANKRD13B, ANKRD34C, ANKS1B, ANKS6, ANXA2, ANXA5, AOPEP, AP2S1, AP3B2, APBA1, APBB1, APC2, APEH, APH1A, APOBEC3C, APOBEC4, APRT, ARF1, ARF4, ARF6, ARHGAP18, ARHGAP21, ARHGAP44, ARMC2, ARPC1B, ARPC2, ARPC3, ARPC4, ARPC5, ASB9, ASF1B, ASIC1, ASPDH, ASPM, ATG10, ATP1B3, ATP5F1E, ATP5MC2, ATP5PF, ATP6V0E1, ATP6V1C2, ATP6V1G2, ATRAID, AURKA, AURKB, AVIL, B3GNT2, B4GALT5, BACE2, BAK1, BARHL1, BCL2A1, BCL2L11, BCL2L12, BECN1, BIRC5, BLVRA, BNC2, BRIP1, BRK1, BSN, BTF3, BUB1, BUB1B, BZW2, C10orf105, C20orf203, C5orf15, CACNA1I, CACNA2D2, CACNB1, CALR, CALU, CAMK2G, CAMKK1, CAMKK2, CAMTA1, CAPN9, CAPNS1, CAPRIN1, CARD16, CARMIL3, CARNS1, CASP4, CASP8, CATSPERQ, CAV1, CAV2, CAVIN4, CBY3, CC2D2B, CCDC180, CCDC30, CCDC71L, CCDC85A, CCL18, CCL28, CCL3, CCL8, CCND1, CCNI2, CCP110, CCT3, CCT6A, CCT7, CD151, CD276, CD28, CD58, CD63, CDC20, CDC25C, CDC42BPA, CDC42EP2, CDC45, CDC6, CDCA2, CDCA5, CDH1, CDH23, CDK1, CDK2, CDK2AP1, CDK4, CELF6, CELSR1, CELSR3, CEND1, CENPA, CENPF, CENPK, CENPP, CENPU, CEP55, CEP72, CES4A, CFL1, CFTR, CHCHD3, CHEK2, CHRD, CHST14, CHTF8, CKAP2L, CKS2, CLDN9, CLDND1, CLEC2D, CLIC1, CLK4, CLP1, CLPTM1L, CLSPN, CMTM6, CMTM7, CNN2, CNPY2, COL1A1, COL3A1, COL4A1, COL6A3, COPZ1, CORO6, COX6B1, CPEB3, CPLANE1, CPN1, CPNE9, CPSF3, CRHR1, CRIP3, CRTAP, CSAG1, CSDC2, CSK, CSPG4, CST2, CST5, CSTB, CTAG1A, CTAG1B, CTHRC1, CTIF, CTNNA3, CTSA, CTSB, CTSC, CTSZ, CXCL9, CYP3A4, CYP3A5, DAO, DAP, DAP3, DCT, DCTPP1, DCUN1D2, DDOST, DENND6B, DEPDC1, DESI2, DIAPH3, DIP2A, DISP2, DLGAP3, DLGAP5, DMTF1, DNAJC27, DNAJC6, DNASE1L2, DNM3, DOC2A, DOC2B, DOCK3, DOCK9, DOK2, DOP1A, DRC5, DSG2, DTL, DUSP4, DUSP6, DUSP8, DYNC2I2, E2F2, E2F7, EEF1G, EFNA4, EID3, EIF2S3B, EIF3B, EIF3D, EIF3I, EIF4A1, EIF4A3, EIF4B, EIF4EBP1, EIF5AL1, EIF6, ELAVL3, ELP4, EML5, EML6, EMP3, ENAM, ENPP1, ENTPD3, EPB41L1, EPB41L4B, EPB41L5, EPHA2, EPN2, ERGIC3, ERP29, ESCO2, ESM1, ESPL1, ETS1, ETV3L, ETV4, ETV5, EXD3, EXO1, EXOC3L2, EXOC6B, EZH1, F2R, FADS6, FAM111B, FAM221B, FAT2, FBXL16, FBXO41, FCRLA, FGF22, FKBP10, FKBP1A, FKBP1C, FKBP9, FN1, FNBP1, FNDC5, FOXD2, FOXD3, FOXH1, FUCA1, FUT1, FXYD3, FXYD5, FZD2, GAL3ST4, GALE, GALNT1, GAN, GANAB, GARIN6, GARNL3, GART, GAS2L3, GATA4, GATA6, GCM2, GEN1, GET3, GFUS, GGCT, GIPC1, GJA3, GJA9, GLB1, GLMP, GNAO1, GNG12, GNG5, GNPDA1, GNS, GORASP2, GPNMB, GPR135, GPR37L1, GPR61, GPRIN2, GPT, GPX8, GRID2IP, GRIN2C, GRK4, GRN, GSDMD, GSTK1, GTSE1, GUSB, GVQW3, GYPC, H2AC11, H2AC12, H2AC13, H2AC14, H2AC16, H2AC17, H2AC4, H2AC7, H2AZ1, H2BC11, H2BC12, H2BC13, H2BC17, H2BC4, H2BC9, H3C10, H3C12, H3C15, H3C4, H3C7, H3C8, H4C13, H4C14, H4C6, H4C9, HACE1, HAPLN4, HASPIN, HCN4, HDAC1, HDAC4, HECTD4, HECW2, HEXB, HHIP, HID1, HJURP, HLA-A, HLA-DQA1, HLA-DQB1, HLF, HMCN1, HMG20B, HMGA1, HMGA2, HMMR, HNRNPF, HNRNPK, HOXA10, HOXA13, HOXB13, HOXB7, HOXC10, HOXC11, HOXC13, HOXC9, HOXD13, HOXD8, HOXD9, HPSE2, HSD17B10, HSP90B1, HSPA8, HSPG2, ICA1L, ID1, IER3, IER5, IFI16, IFNAR2-IL10RB, IFNGR2, IGIP, IGLL5, IGLON5, IGSF3, IKBIP, IL10RB, IL17RB, IL2RA, IL3RA, ILF2, INPP4A, INPP5J, IPPK, IQCN, IQGAP2, IQSEC3, IRF4, ISL1, ISYNA1, ITGA10, ITGB3, ITIH6, ITPRID1, ITPRIPL2, ITSN1, IZUMO4, JAKMIP3, JCHAIN, JMJD7, JPH3, JPH4, KANK2, KARS1, KCNA2, KCNAB3, KCNIP2, KCNIP4, KCNJ11, KCNJ9, KCNK12, KCNN4, KCNQ4, KDELR1, KDELR2, KDELR3, KDM4C, KEL, KIAA1328, KIAA1958, KIF11, KIF14, KIF18A, KIF18B, KIF1B, KIF20A, KIF21A, KIF23, KIF4A, KIFC1, KIFC2, KIRREL1, KLF10, KLHDC1, KLHL32, KNL1, KPNA2, KRTCAP2, KSR1, KYAT1, LAMB2, LAMTOR2, LAPTM4A, LDHA, LDLRAD2, LGALS1, LGALS3, LGALS3BP, LGR5, LIMD2, LIMS4, LINC02210-CRHR1, LIPE, LMAN1L, LMAN2, LMNA, LMTK1, LMTK3, LOC122455342, LPCAT4, LRP2BP, LRR1, LRRC37B, LRRC42, LRRN2, LSM2, LTAP1, LTBR, LYG1, LYPLA1, LZTS3, MAD2L1, MAD2L1BP, MAGEA10, MAGEA12, MAGEA3, MAGEA4, MAGEA6, MAGI2, MAN2B1, MANF, MAP3K1, MAP6D1, MAP7, MAPK8IP3, MAPK9, MAPRE1, MAPT, MARCO, MARVELD1, MAST1, MCM10, MCM3, MCOLN3, MEA1, MED12L, MEGF11, MEIS1, MELK, MELTF, MFAP2, MFGE8, MGME1, MGP, MIA, MIGA2, MITF, MKI67, MLANA, MLEC, MLPH, MMP14, MND1, MOCOS, MON2, MOV10L1, MPP3, MRC1, MRM2, MROH7, MRPL17, MRPL20, MRPL36, MRPS24, MSN, MTCL1, MTFP1, MTMR7, MTURN, MTUS2, MUC7, MYBL2, MYDGF, MYL12A, MYL12B, MYL6, MYO1B, MYO9A, MYRF, MYT1, NACA, NANS, NAPB, NAT1, NAXE, NCAPG, NCAPH, NCDN, NCOA1, NCOA7, NDC80, NEDD9, NEIL3, NEK2, NEU1, NEURL1, NFKBIE, NHLH2, NIBAN2, NIP7, NKTR, NKX6-2, NME1-NME2, NME2, NMUR2, NONO, NOP10, NOP16, NPM1, NPM3, NRG4, NRIP2, NRROS, NSUN6, NTM, NTSR2, NUDT1, NUDT4B, NUSAP1, NXT1, NYAP1, OAZ1, OBSCN, OGA, ORMDL2, OS9, OST4, OSTC, OTUD7A, OVGP1, P4HA1, P4HB, PABPC1, PABPC3, PAGE5, PAIP2B, PAPOLB, PARK7, PAX6, PBK, PBOV1, PCBP3, PCGF1, PCNA, PCNT, PDAP1, PDC, PDIA2, PDIA3, PDIA4, PDIA6, PDZD4, PER3, PHACTR3, PHB1, PHF23, PHLDA1, PHLDA2, PHYHIP, PITPNC1, PITPNM3, PKDREJ, PLAT, PLCXD2, PLD5, PLEKHA4, PLEKHM3, PLEKHO2, PLIN4, PLIN5, PLOD3, PLP2, PLVAP, PMAIP1, PMEL, POFUT1, POLR2L, POLR3GL, POSTN, POU6F1, PPFIA4, PPIA, PPIB, PPM1G, PPM1L, PPP1R16B, PPP1R18, PPP1R3E, PPP4C, PRAME, PRDX4, PRELID1, PREPL, PRKAG1, PROS1, PRR36, PRRT2, PRSS51, PSD, PSMA1, PSMA2, PSMB3, PSMB4, PTK6, PTMA, PTRHD1, PTTG1, PVRIG, PXK, PYGL, PYHIN1, QARS1, QRICH2, QTRT2, RAB11FIP1, RAB11FIP4, RAB13, RAB17, RAB32, RAB38, RAB40B, RAB5IF, RACK1, RADIL, RALGAPA1, RALGPS1, RAN, RAP2B, RAPGEF5, RAPGEFL1, RASD1, RBM3, RBMS1, RCC2, RDH16, REPS1, RET, RFLNB, RFWD3, RGPD6, RGS11, RGS6, RHBDL1, RHBDL2, RHBDL3, RHOA, RHOC, RIMS3, RIPK1, RIPK4, RMI2, RNF146, RNF222, RNPC3, ROGDI, ROMO1, ROPN1, RPL10, RPL10A, RPL11, RPL13A, RPL19, RPL22L1, RPL23, RPL24, RPL26, RPL26L1, RPL29, RPL3, RPL34, RPL35A, RPL36AL, RPL4, RPL7A, RPL8, RPLP0, RPLP1, RPN1, RPN2, RPS14, RPS15A, RPS17, RPS18, RPS23, RPS4X, RPS9, RRM2, RUFY2, RUFY3, RUNDC3A, RUNX1T1, RUNX3, RUSC2, RYR1, RYR3, S100A10, S100A11, S100A4, S100A6, SAE1, SAXO4, SCAMP5, SCAPER, SCRT1, SDF2L1, SEC11A, SEC24D, SEC31B, SEC61B, SEC61G, SELENOH, SERBP1, SERF2, SERPINH1, SERTAD3, SF3B6, SGCG, SH3YL1, SHISA7, SHOX2, SHPRH, SHTN1, SIK3, SINHCAF, SIX1, SKA1, SLC12A5, SLC14A1, SLC16A1, SLC22A5, SLC22A7, SLC25A18, SLC25A34, SLC25A48, SLC25A5, SLC26A2, SLC26A5, SLC31A1, SLC35B2, SLC35F3, SLC39A1, SLC39A7, SLC43A3, SLC45A3, SLC4A2, SLC50A1, SLC60A1, SLC61A1, SLC8A2, SLCO3A1, SMIM10L2B, SNN, SNRPB, SNRPC, SNRPD2, SNTG2, SNX22, SOX4, SPAG9, SPATA31H1, SPATC1, SPC24, SPC25, SPG21, SPNS2, SPRN, SPTB, SPTBN4, SRCIN1, SRGAP3, SRPRA, SRRM3, SSR2, SSR3, SSR4, ST18, ST6GALNAC2, STAG3, STARD9, STAT6, STING1, STOX2, STRN, STT3B, SUCLG2, SUMF2, SUMO4, SUPT4H1, SURF1, SURF4, SYDE1, SYN3, SYNE1, SYNE4, SYNJ2, SYT2, TAGLN2, TARS1, TAS2R19, TBC1D30, TBC1D3B, TBL2, TBXA2R, TEAD2, TES, TFAP2A, TGFBI, TGIF2, TGIF2-RAB5IF, TIMCC, TIMP1, TJP3, TLCD3B, TMC2, TMCC1, TMED10, TMED2, TMEM106C, TMEM116, TMEM144, TMEM14C, TMEM151B, TMEM178A, TMEM45A, TMEM60, TMEM63C, TMEM79, TMOD2, TMSB10, TNFRSF19, TNFSF15, TNNI3K, TOMM22, TOMM6, TOMM7, TOP2A, TP53TG3, TP53TG5, TPI1, TPM3, TPMT, TPPP, TPT1, TPX2, TRIAP1, TRIB1, TRIB2, TRIM3, TRIM38, TRIM51, TRIM63, TRIM67, TRIP13, TRIR, TRMT11, TRMT44, TROAP, TRPV1, TRPV4, TSPAN14, TSPAN15, TSPAN31, TSPOAP1, TSPYL4, TTBK2, TTC32, TTK, TTLL11, TTLL7, TTLL9, TUBA4A, TUBB, TUBB6, TUBE1, TXNDC12, TXNDC5, TYR, UBE2C, UBE3D, UBL5, UBN2, UCN2, UFC1, UGDH, UNC5A, URGCP-MRPS24, USP31, USP45, VAMP1, VAMP8, VANGL1, VASP, VAT1, VIM, VIPR1, VKORC1, VPS25, VWA5B2, WASF1, WDFY3, WDR1, WDR38, WEE1, WNK2, XAGE1A, XAGE1B, XBP1, YBX1, YPEL4, YTHDF2, ZBTB16, ZBTB32, ZBTB42, ZC3HAV1L, ZDHHC11, ZDHHC11B, ZDHHC12, ZFHX2, ZFPM2, ZMAT1, ZNF138, ZNF17, ZNF177, ZNF217, ZNF248, ZNF273, ZNF280A, ZNF333, ZNF337, ZNF385B, ZNF44, ZNF442, ZNF488, ZNF493, ZNF519, ZNF540, ZNF559-ZNF177, ZNF565, ZNF593, ZNF682, ZNF708, ZNF727, ZNF737, ZNF774, ZNF782, ZNF846, ZSCAN1, ZWINT
Column: 41467_2022_34899_MOESM5_ESM.xlsx-DEGs_MBM_vs_BC-Unnamed_0
Caption: of patient-matched, drug-naïve (pre-relapse) and dabrafenib/trametinib (GSE7794056) treated and relapsed (post-relapse) tumors (n = 1**2**)  Supplementary Data 2

Paper: PMC9701224 (part 1 of 3)
